Source: Rummagene, which extracts columns of genes from supplementary tables. Genes are given as human symbols even where the study used another organism, and not in the table's order.

Genes (8): PTGS2, ABCC8, DPP4, PPARG, AKR1C3, SLC2A1, IL1R1, TNF
Column: jir-14-443.nxml--Unnamed_0
Caption: The X-ray crystallographic protein structures used in this study are listed in **Table 1**  Estimated Free Energy of Binding and Inhibition Constant of Major Plant Constituents for Potential Molecular Targets of Diabetes and InflammationProteinAKR1C3COX-1COX-2DPP4GLUT1IL1R1PPAR-gammaSUR1TNF-alpha

Paper: PMC7903966
